Gene lists read by software from the paper's tables and supplementary files (Rummagene). Names were converted to human gene symbols, whatever the organism studied; row order is not kept.

Genes (21): CHD8 EIF4A1 EP400 HSPA9 IPO7 KHDC4 NSD2 PHLPP2 PTCD3 RACK1 RBMX RPL13 RPL13A RPL18A RPL7A RPS12 RPS2 RPS8 SNRPN TAF1D TCP1
Column: bcj201241a.nxml--HOST_GENE
Caption: factor 1D (TAF1D, q-value=4.3E-13), the AKT protein phosphatase PHLPPL (q-value=2.9E-11) and MMSET (q-value=1.29E-09), respectively (**Table 1**)  Correlation of the expression level of sno/scaRNAs (resulting from supervised analyses) and corresponding host genesIPO7TAF1DEP400CHD8SNURF-SNRPNRPS2PHLPPLRPL13EIF4A1RPL18ARPL13ARPS8KIAA0907SNHG11PTCD3MATRHSPA9BRACK1TCP1RPS12CCT6P1RPL7ARBMXMMSET

Paper: PMC3511933
